Paper: PMC8699770
Gene lists read by software from the paper's tables and supplementary files (Rummagene). Names were converted to human gene symbols, whatever the organism studied; row order is not kept.

Column: cells-10-03370.nxml--Unnamed_0
Caption: cells regarding ion channel expression (percentage of positive cells and CT values) and electrophysiology (**Table 1**)  Comparison of spontaneously beating and non-beating iCell cardiomyocytesSpontaneous Beat Rate(n Cells)HCN4CACNA1GCACNA1DKCNA5KCNJ4SCN5AKCNJ2CACNA1CKCNH2ø Capacitance [pF] ± SDø Fast inward current amplitude [nA] ± SDø Fast inward current density [pA/pF] ± SD
Genes (9): CACNA1C CACNA1D CACNA1G HCN4 KCNA5 KCNH2 KCNJ2 KCNJ4 SCN5A
